Paper: PMC6420765 (part 2 of 8)
Gene lists read by software from the paper's tables and supplementary files (Rummagene). Names were converted to human gene symbols, whatever the organism studied; row order is not kept.

Column: 12864_2019_5550_MOESM7_ESM.xlsx-D0_vs_D15-Unnamed_2
Caption: 0.05, − 1 ≥ logFC ≥1 and ribosome-free and polysome-bound data combined (Additional file **7**)  Polysome-bound and ribosome-free RNA-seq data of D0 vs. D15 comparison (FDR < 0.05). (XLSX 3849 kb)
Genes (1602): ARF1, DACT1, SNAI1, MACROH2A1, DLX5, SGPP2, PDLIM5, HOXA1, BMP1, NIBAN2, PSTPIP2, TMPRSS13, HAPLN1, LTBP4, ST3GAL3, APOM, LGALS3, DNAJB2, SLC2A5, APOB, PDE4D, USP3, NPPB, FGFR3, PROB1, ATP2A2, BHLHE40, JUND, SH3RF2, ADAM28, MEIS2, RBFOX1, MXRA8, CNTN5, TSPAN32, LPGAT1, CFC1B, UBALD2, RHOJ, PRSS27, SERPIND1, HOXA9, HSD17B1, ANXA1, DLX3, NDUFB7, LHX2, TCIRG1, IGFBP5, KRT8, LRRN3, BMF, HIF3A, SMPX, DIO3, FLNC, EMILIN1, TTR, PPP1R1A, DOK4, CNTFR, PEAR1, CD244, HOXA3, GIPR, RASD1, MTHFS, MECOM, P2RX6, PLXND1, POPDC1, SDR9C7, NPFFR2, BAALC, SP6, SULT1E1, HLX, MMP28, RNF207, CSRP1, VGLL1, A1CF, SLIT3, FBXL15, BIN1, CSF3R, ALKBH7, DNAJC4, SF3A2, PHF2, ACADL, RABAC1, MYO18B, LY6H, TBC1D9, FOXF1, DMPK, PPP1R14C, TESC, SETBP1, IL3RA, TMEM204, KANK1, ACACB, SYTL4, AQP6, COL11A2, SLC11A1, THSD1, MIXL1, FBLN7, HOXB3, COX17, WNT2, EGLN1, C1orf105, SLC7A4, DDIT4, GIMAP5, PLXNA2, MVP, ARHGDIB, IGFBP7, JAG2, ZNF83, FSIP2, ANKRD6, NAA38, PDLIM3, AJM1, RHBDD2, PRRT1, HOXC4, LAMB1, ZHX2, KLHDC8B, DNAJC6, ZBTB10, MTUS1, TET2, SOX5, ITPRID2, SPINK1, PTN, CRIP2, H2BC12, TM4SF1, NKX2-6, GJA3, NPR3, C11orf96, ANKRD1, HERC3, NCALD, BMPER, COX14, PTGDS, SMIM1, ANKMY2, DAB2, ST3GAL6, PLXNA4, ACKR3, RASSF5, PDE8A, HOXB9, POFUT4, PDK1, HOPX, ZEB2, TP53INP1, CDX2, NFIC, ZNF521, CTSL, KAZALD1, PLA2G12B, PPP2R3B, KLHL30, PIN1, PER1, VSTM4, AKR1B15, COL16A1, EBF4, CPLANE1, TYROBP, FZD2, LRRC23, DNAJC1, ACTC1, PANX3, HEY1, EXTL1, TNNI1, RTL8B, COX7B, CSF2RA, SPEG, FILIP1, ADAM12, HDAC11, WSB1, MGARP, HNMT, LDB3, TFEB, CFAP221, ALDOA, TENM4, ACVRL1, TRANK1, MTSS2, FITM1, RADIL, H1-2, SLC29A4, TNNI3, LYPD6B, DAPK3, SFXN3, TMEM40, HSPB6, RBP1, SERPINA6, EMC10, ITGB1BP2, PPP1R3F, TCEAL1, ZNF774, WFIKKN1, ADAMTS15, PBXIP1, GATA6, EDNRA, YPEL5, CCDC9B, PPP1R12B, SMPDL3A, PPP1R16A, PNMT, PPP1R3C, EOLA1, COLQ, MST1, SGF29, GAB1, BAG3, SYPL2, ZEB1, CD99, ADCY4, TSPAN15, S100A14, C19orf81, FAM120B, PPP1R13B, SMPD3, DLC1, PRSS22, VPS37D, GAB2, AHNAK, PPP3CC, F10, GUK1, MSI1, TRPM4, EMP3, PLSCR5, TLX1, PKD1L1, ABLIM1, CDK6, MUC15, MYBPC3, COL6A3, SLC47A1, MSX1, COLEC11, ECI1, SIRT2, LMOD2, SORCS3, CRB2, CAV2, GTF2F1, SPATA17, DPF3, NOL3, SPHK1, PLP2, S100P, PRSS35, SOD3, LMOD1, EPB41L3, MYOM1, SERPINA1, MADD, A2M, NDRG2, MGST3, ISYNA1, PRSS50, ARHGAP5, FGL2, HAVCR2, SEMA3C, EFNA1, MXD1, NPPA, CCDC28B, PIK3R1, YAF2, DUSP7, PURA, RNF43, IRX1, SLC38A3, DSP, GSTA2, FOXK1, C1orf198, QKI, SMAD9, CLCNKA, GATA4, MEF2D, FITM2, PAPPA, TMEM176A, PEBP4, ARHGAP28, VASH1, SLCO2B1, ATAD2, GRK4, RHOB, AZIN2, GNG11, TPD52L1, A4GALT, MYL3, ZAP70, FBN2, SYNE1, TSPAN18, RFNG, ISL1, GCK, OSBPL5, TBX3, SLC25A4, FAM110D, PALLD, DLX1, RGS13, TMEM176B, C11orf21, PITX1, CAMK2N1, APOBEC2, MBNL2, FHIP2B, CASZ1, COL11A1, MRPL41, FGG, LPCAT2, FOXC1, MIMS2, SIMC1, DCN, SLIT2, SERINC1, ABLIM3, CHN2, ZNF438, RHOBTB2, HSPB3, CLTB, CPNE5, STUM, ENG, ZNF688, SLC46A3, MYL7, ZNF436, JUP, FGA, EMP2, IP6K3, RNF126, CXCL14, PCK1, APOE, ZNF703, CBX4, SERPINF1, WDR13, MAGED2, IDNK, MLLT3, GIMAP4, GADD45B, GUCY1A1, MPG, LHFPL6, KCNA5, ASGR2, RBM20, MYOCD, WNT4, RAI1, CPA1, PTPRM, YPEL3, IDH2, PAM, HAPLN2, TSHZ1, ADCY6, FBLN2, PPIL6, DIP2C, COPE, ELF4, MMP15, IL17B, ITGB6, ASIC1, PLN, CHPF, IER5L, SULT1C4, WNT11, VEGFA, ECH1, RBM42, S100A6, MVB12A, HSPG2, GSN, IGF2, PLCXD3, FBXL22, HAAO, CYP19A1, NIPSNAP3B, THNSL2, ABHD2, FGF8, ITSN2, AKR1D1, TCF21, KDM6B, EXOC3L4, RXRA, TBX10, IL13RA1, RIN2, H6PD, RAMP1, CGNL1, CACNA1D, FOXC2, ETFB, MYOM2, ABHD14B, STAB1, ZHX1, COL4A2, LRRC38, ASGR1, RGS4, BORCS6, CHCHD2, FLI1, PRAP1, NDN, SMTNL2, GLTPD2, SLC30A3, SCT, C18orf32, ASXL1, PRKACA, C1QTNF12, NOXA1, H2BC15, CMTM3, COL3A1, EGFL7, MRAS, RXRG, WNT5A, SLC67A1, FAM229A, H1-10, CHRM2, SNAP25, ZNF584, RBMS3, KCNH2, POSTN, H2BC21, PGM5, PSAPL1, PDK2, GDPD5, PRR14, PYROXD2, CYP1A1, FMOD, MXRA7, FXYD1, HIVEP2, LCP1, NRG2, RRAD, MOK, LYL1, CHMP4B, ATP2B4, IFITM2, GABRP, TMEM187, S100A16, DUSP15, PPP1R13L, GOLGA8A, KLF3, ESM1, ECE1, CKM, TMEM71, CACNB2, CISH, KLF9, ARG1, COL5A2, COQ6, LPAR6, VPS28, RASSF4, GPR85, GSTM4, LIMCH1, GRIN3B, JPH2, ANGPT1, KIFC3, ARHGEF17, UBE2QL1, ACAA1, IRX6, ATP1B2, PLOD2, WNK2, ADAMTS9, CBFA2T2, CGA, NUCB1, CCDC183, HMGCS2, FAM78A, ZFP36L1, SLC4A3, CRYAB, KLHL6, NPEPL1, GRK5, SORCS2, SCARF1, PHC2, GDF2, ABTB1, NDRG1, CRELD1, VGLL4, AMOT, H2AC25, MYH6, GSTM3, PDZRN3, CPXM1, ALX1, SPMIP4, INTS6L, CCDC22, BCO2, ENTREP1, HOXB1, MPC1, RAB3IL1, CLSTN2, XAGE2, ROGDI, GPRC5C, ASAH1, NME8, CLIC5, RBMS2, CLIC3, TWIST1, HCN4, GBP4, COX7A1, ATP6AP1, CPNE4, CCDC60, ID3, ZFAND3, LMNA, IFI16, VWC2, TPM1, ACP3, CALCOCO1, PLCD1, GNGT1, ABRA, NR1I3, NCOA6, PRR15, RIN3, GPC3, FAM3A, COLEC12, ZNF316, BCAM, MYO18A, SLC6A13, AMHR2, MYL4, OBSL1, FAT2, HOXC6, NEXN, MDK, PNKD, MYL5, VSTM2L, KANK2, LAPTM5, CALY, HECW2, CSRP3, MEIS1, HOXB7, HSBP1L1, INPPL1, PIWIL4, C1QTNF1, LRMDA, GJA4, FRMD4B, SLC25A20, DAB2IP, SRC, AKR1C1, ASB2, MAGIX, RRAGD, ENPEP, CDH10, ID2, GNRH2, TNRC18, DRD4, NTF3, MAB21L4, COPZ2, CREG1, MYOF, NEURL1B, SULT1A2, CNN1, SPTBN2, NKX2-5, DAAM2, GAMT, CADM1, FNIP2, SRL, TBKBP1, KIAA1671, PYGM, PWWP3B, NIPSNAP3A, H2AJ, MBNL3, THRA, LPIN1, TMEM163, BLVRB, OXR1, ASPG, COX4I2, POLR2E, FZD4, KRT19, AQP7, SOST, RIMBP2, JCAD, ADAMTS18, REEP6, PRELP, LRRC39, TBX1, CCDC107, MSRB2, FHL2, TRIM8, SMCO1, ALPK3, EFNB2, DACH1, ODAM, LIN37, COL4A6, MYH13, CRIP1, RELN, RRAS, SLC40A1, ASPNAT, GSTM2, ZNF446, PIGZ, FUT3, MEP1A, LSAMP, SLC39A5, NOG, GGACT, SH3PXD2A, ASPH, TRPC3, ECHDC3, FOLR1, RGS3, PRRX2, BAHCC1, DNAJA4, ARMCX3, STKLD1, MICOS13, ITPR1, INHA, RUSC2, SLC10A1, CAP2, CPE, HEG1, SEMA3G, PKP2, ZCCHC24, CORO6, C14orf180, USP2, FGB, ARID3A, APOC3, ALDOB, AQP1, MYADM, AGPAT2, CLEC11A, FBXO32, CAMK2B, RTL8C, COL2A1, TSC22D3, GJB1, DBP, TNNC1, MYH7, TNFRSF19, GNB2, LTBP1, MAB21L2, C10orf71, HGD, CALCRL, RNF208, ADAMTSL2, CERCAM, FHOD3, C6orf89, G0S2, NFKBIL1, EPHB2, S100A9, GJD2, EEF1A2, NICOL1, FABP1, NEDD9, CDKN1C, CMTM5, PMP22, SPNS2, GMFG, PXDC1, LMO1, ANKRD37, CHLSN, CAMK1G, HTR1E, ANGPTL4, COMTD1, CCDC50, RGL1, ZNF385A, SOX18, PLG, TBX2, MYRF, GATA5, RHOD, SST, SIVA1, ACTN3, KIAA1217, FZD1, PIGH, MYH7B, TAMALIN, LIX1L, GPI, VEGFB, LRP10, CLK1, DMD, TNC, RASGEF1B, RAB40B, NDFIP1, SYNPO, NR4A2, GIMAP6, GDF6, LRRC10, DYSF, EPAS1, CLIP4, TFAP2A, TNS1, RHOU, NLRP1, COL15A1, EMP1, NCCRP1, SMYD1, COL1A2, PLAGL1, GAS1, LPL, RBP2, SLC2A1, SGCG, HPCAL1, ZNF764, FHIP2A, SDCBP2, SCUBE3, TTC28, SCRG1, MAG, UFL1, TMEM65, MTFR1L, PSD, SPTBN1, SOX6, WDR86, NEU4, RASGRP3, MAP1LC3A, LTBR, PRKD1, SIRT6, NUPR1, ATP1B1, SLC30A4, S100A4, ZNF467, RCSD1, AFAP1L1, NKX3-1, LDHA, SLC6A2, TIPARP, FAM228B, TMEM121, GOT1, S1PR1, PARVA, ADPRHL1, NDUFAF3, REN, PDGFRA, NTF4, ENDOG, PRRT4, ZNF862, CACNB3, ZNF843, FGF18, CFAP44, ACTA2, BMP5, DMRT3, RTL5, APOA4, DLK1, LENG1, METRN, GSTA1, MAP1A, TMEM31, CCR10, MMP2, MYLK3, SEMA6D, KRT23, FKBP7, ANTXR2, XIRP1, PPARG, KCNIP2, LBH, IFI6, ADAMTSL4, EPHB3, TAFA4, PPP2R3A, TMX4, MESP1, GPR4, GPX7, ZG16, MYL9, PGF, IDH3G, PPDPF, CRYL1, COXFA4L2, BIRC7, EVA1B, ZNF491, PRDX2, TBX20, NRP2, ENO3, SYTL3, TENT5A, BAIAP2, KLHL14, CCDC69, ASXL3, HES4, SUGCT, PRKCH, HSD17B2, TXNIP, PRPH2, P2RY6, SIRPA, KLHL41, DUSP26, MCRIP1, ITGA8, BPNT2, MARK4, CD6, ALB, PLD1, FN3K, FAM89B, GPT, CD34, LRRN4, ARL4C, FRMD3, IKZF2, CYSLTR2, SYNM, NID2, WNT6, ZMAT5, SVEP1, SNTA1, DAAM1, MAPRE3, SLN, CAPS, CASQ1, C1QTNF4, NOTUM, FLYWCH2, SUFU, BNC1, GPSM1, PTH1R, RFK, IRX5, IFI27L2, TMEM200C, ADAMTS10, RILPL1, SDK1, FABP3, ADGRG1, CNTN4, PLEKHA4, ATG4A, ARHGAP29, ACSS2, ALPK2, ACADS, MORC4, BBOF1, NPY, HLA-E, MAPK4, RFTN1, MTUS2, HAND2, PLVAP, MACROH2A2, CAPN2, AHDC1, TMEM8B, TCEA3, ADAM11, ENC1, GPC1, LAMB2, HOXB5, SEMA5A, YJEFN3, KLF2, DGKI, PRTG, ID1, CACNG4, DPM3, ITGA9, TSEN34, DPH1, GNG5, CCDC80, CTF1, MTR, LIMS2, FBXL17, RHOBTB3, CDC42EP5, AGT, PEX39, TSPAN2, ZDHHC24, SLC16A12, TOR4A, SIPA1L2, REEP1, AFP, ADGRD1, ARMCX6, SLC30A10, MDH1, C16orf86, ITFG1, SLC1A3, PDGFRB, HK2, ADGRB2, IFI27, RYR2, UQCR10, COX6A2, SH3TC1, ATP6V1B1, NDUFS8, IMPG1, ANKRD9, FXYD6, IL1R1, ITGA5, MEF2A, HSPB7, NEBL, EFHD2, DACT3, ISOC1, SMAD6, VTCN1, MAST4, DIPK1B, PLAT, TMEM53, UBXN6, FAM47E-STBD1, FXYD3, ANGPTL2, SLC16A3, TFAP2B, MYZAP, ADGRF5, CIAO2B, ZNF664, MSRB3, NKD1, ATOH8, SPEF2, PLAAT1, TTN, IRX3, SLC51B, ZFHX3, MOB3A, ZMIZ1, DPEP1, TCAP, SDSL, DLX2, CFD, RARA, CKMT2, XIRP2, ABCA2, KCNIP4, IL17D, LRP12, NKX2-3, COL7A1, CMYA5, CLDN3, CRTC3, MCRIP2, ZMYND12, GPX3, ATP5F1D, ELMO1, STARD10, RBP4, UNC45B, LAMA4, TCF25, ATP6V1G2, ATP1A1, ROBO4, KLHL24, NR2F2, SPATA9, CCDC32, PTGR3, CBFA2T3, ACKR2, KRT17, SULT1A1, WNT5B, AMN, MYOZ2, TANC2, DNPH1, POPDC3, AKAP19, SLC8A1, NRP1, KCNQ1, LUM, H2AC6, BGN, NTRK2, ACYP2, CDKN2C, WBP2, MLLT1, HHAT, SOS2, XPA, F2RL2, SAMD10, GPR37, MLF1, NDUFS7, TMOD1, LRRC32, COL5A1, CIRBP, CCBE1, ARL6IP5, PARP16, EFNB1, TF, MAP7D1, KLF13, BAMBI, R3HCC1, NR2F1, IL4R, GPD1, CHRD, MPC2, PPP1R18, PECAM1, LCN15, CACNA1C, DEPP1, NHERF2, RAB11B, LMTK1, CFLAR, DLGAP4, NECTIN4, SGCA, CLCNKB, ABHD17A, VAMP5, PRSS23, LENG8, PTPRE, ERP27, ST3GAL1, COL22A1, CLDN4, ASB8, CCDC3, SCRN2, CTSB, RGS9, PRDM16, NUCB2, MIEF2, DES, CACNA1G, GBE1, SLC2A4, CAPN3, ZNF524, TRIM63, H2BC5, WWTR1, ZNF704, MICAL2, PTGES, MZT2B, RBM24, TIFA, DLL4, SVIL, TBX5, FBXO40, LRRTM1, EPSTI1, ZNF503, OSCP1, HSPB2, KCNK3, NOSTRIN, ORAI3, LMBRD1, NNT, ZNF428, TAL1, WASHC3, SPHKAP, SHD, PPFIA4, ALAS1, ADAMTS6, FOSL2, DCTN3, LIPG, CRHBP, CPN2, PTP4A3, HRC, NME1-NME2, CEBPD, ANXA6, GBF1, GPC5, SMPD1, B4GALT1, HHATL, CIRSR, MLIP, AKR1C2, OAF, TECRL, ZNF540, BCL3, GPRC5A, TOM1L2, NDUFV1, PTGES3L, SSH2, KIFAP3, TMEM240, SERPINA5, VTN, TGFB1I1, SCHIP1, FAM89A, CREM, MYCT1, TNNT3, TGFB2, LMO7, BARX2, TSPAN9, WLS, VCAM1, RNF19A, CD93, CFC1, TIE1, CYGB, ESRRG, PLLP, CST3, PRADC1, YPEL2, NCAM1, KRT86, MACROD1, COL4A5, HABP2, SPAG4, PLPP7, TRMT9B, DECR2, ICAM5, SYNPO2L, MEIOSIN, CCDC92, SYNGR2, NES, SAMD11, LYRM9, TENM1, POLD4, TMEM119, TPPP3, AQP10, DYRK4, SLC2A9, PACRG, PDE4DIP, LMF1, ATOSA, MYO7A, FBRS, SIAH3, RARB, LOXL1, GCOM1, TSPAN7, MDFI, ESAM, GALT, OBSCN, OSR1, PDGFC, GATA3, RTN4RL1, CIB1, GOLIM4, TSHZ2, NDUFA11, ADAMTS2, LRRC63, GABARAPL2, CLGN, ARHGAP6, RCAN2, AHSG, UNC5C, WFDC1, MMRN2, MYL2, SLC13A5, CYBA, STING1, ARHGAP10, TP53INP2, IRX4, SMOC2, GADL1, CORIN, SERPINC1, CTHRC1, HSD17B14, TPM2, THEM4, PALM, LGI4, CYB5R1, HTRA1, TRIM55, TRH, CHCHD10, GREB1L, TSC22D4, PFKP, H4C9, CLEC14A, ACTN2, SLC2A4RG, LSMEM2, MITF, PHLDB3, NPNT, TMEM106C, CHD3, PTPRD, PEMT, PLEKHG1, SDHA, FSD2, TMEM127, SHE, MZT2A, TFPI, SNAI2, TGFBI, PLEKHA6, APOA2, MASP1, CACNA2D4, EFHD1, RNF150, IRS1, ROR2, BMP2, CD248, HAND1, ARL10, KDM4B, CLSTN3, TOLLIP, CCPG1, KCNJ5, ARHGAP31, SUCLG1, CCDC57, CFL2, TEAD3, FAXDC2, SLC6A16, SCAND1, MXI1, CDH11, CARD19, TNNT2, CES4A, RNH1, PDLIM4, LMO2, TCIM, HAMP, TRIM54, MPPE1, SMARCA1, EDN3, RNF187, ACSL1, ITGAV, OXSM, SYN1, MAPKBP1, CTNNA3, DPP7, GRINA, TAOK2, HIPK2, DKK1, GNS, MEF2C, TGFB1, KCNA7, TANC1, HSPB8, CAMK2A, PPP1R14A, CDH5, CDK20, CDH2, RASL10B, DNAI4, MRPL12, HGSNAT, COMMD3, SIGIRR, SPRYD7, MVD, TGM2, PYGB, PPARGC1A, PWWP2B, POPDC2, KRT81, EEF1AKMT1, RPH3AL, SAMD4A, SLCO2A1, IL6ST, FREM1, JUNB, LIPC, ZNF580, CITED4, LRRC4B, CYP27A1, NECAB3, MRPL55, GSTK1, LYST, AK1, HMGCLL1, SLC39A4, PTPRB, KIF26B, MGMT, IL32, MSX2, JOSD2, LIX1, VAMP2, GYPC, SMARCD3, CCDC141, HOXB4, DOK7, ACOX3, ADSS1, CES1, FGF23, SEMA6C, PREX1, COL1A1, APLNR, RIPOR1, FOXP4, BAD, DENND4C, GJA5, SH3BP5, BHMT, DOCK9, TPGS1, PAXX, COX5B, NUDT8, IGFBP3, FMO1, ADGRL4, HES1, FAM114A1, ACSF2, HOXB8, DCHS1, NTRK1, HIPK3, SLC26A9, ANTKMT, EMCN, IER3, RHOC, CAMK2D, POLR3GL, AMBP, FAM162A, HOXB2, FHIT, C1orf162, TMEM88, OIT3, VIM, SCNN1D, SSBP4, HADHB, MMRN1, LEF1, NAALAD2, RBM38, ATOSB, PLEKHA7, CXXC4, GIMAP8, CYP46A1, HSPB1, NRTN, LIN7B, PHACTR3, DOK6

Column: 12864_2019_5550_MOESM7_ESM.xlsx-D0_vs_D15-Unnamed_3
Caption: 0.05, − 1 ≥ logFC ≥1 and ribosome-free and polysome-bound data combined (Additional file **7**)  Polysome-bound and ribosome-free RNA-seq data of D0 vs. D15 comparison (FDR < 0.05). (XLSX 3849 kb)
Genes (996): CCHCR1, SMPD4, WDR74, KIF2A, POT1, LAIR1, PRLR, C12orf60, ZBTB26, RFFL, ATG13, EMD, ZNF574, TEX14, IL6, CNOT6, COIL, ASPHD1, DMRTA1, FOXN4, CCK, ETNK2, N4BP3, SFT2D1, RARRES2, ACRV1, KLHL2, COMMD1, GNA15, FAM120AOS, SULT2B1, WDR45B, NPAS4, ZNF296, PRPF38A, PCDHB14, TASP1, PARD6G, UNC93B1, NUDT6, UQCC4, PABPC1, UTP14C, GSPT1, TM7SF2, RLIM, MASP2, KIAA1586, WBP4, SLC25A16, ACACA, HBS1L, CLN3, GSG1L, CH25H, WNT8A, CHD9, SANBR, ZNF786, ZNF595, CAMSAP1, PYROXD1, HAS2, GSG1, MALRD1, ZNF22, MSANTD3, C17orf75, ATP6V1E2, SLC71A1, CHMP1B, NFIX, PLEKHO2, OSCAR, CSDE1, NUDCD2, UBAP2, PTPN4, ZNF3, ZNF891, GPNMB, TBXT, DEDD, DRD3, PDCD7, MGAT4A, HGH1, ISG20L2, MMACHC, ARL11, RAD23B, POMGNT1, HEPACAM, MRPL51, ZNF507, FANCC, BTBD10, LYSET, CSNK1G2, ZNF689, TRAPPC8, SEMA3E, ZSWIM1, NRAS, LARP7, CCDC81, VSTM1, S100PBP, UTP3, PF4V1, VCPKMT, FGF21, TMEM267, SAMD3, WDR59, ZBED5, DDX55, CHKA, BCL2L1, ZNF30, ABHD5, WDR44, AMZ2, C4orf36, MRM3, RAP1B, PABPC3, PRMT6, KAT6B, CXCR4, GON4L, KMT5B, GRIK5, INO80C, TMEM203, RAP2A, HMGN4, TYRO3, TFDP1, DHX34, TMEM237, ZNF8, POLE3, SLC12A1, EVX1, ICE1, MANSC1, ZBTB6, MCRS1, SORT1, RAI2, TAF7, CCDC121, TMEM248, CLIC2, TMEM167A, C20orf144, USP49, SAV1, RIT2, PCBD2, ZNF260, METTL18, FAM53C, NACAD, SSRP1, MOGAT3, PLEKHG6, DACH2, AARS1, TIMM50, KCNRG, KRI1, TCAIM, MRM2, CSAG1, TMEM81, SUPT20H, RC3H2, RAP2B, ADGRG3, ATF7IP, DDB2, MYLIP, ADGRF3, BAK1, ATG10, VEZT, FIBCD1, FBXO27, CTTNBP2NL, CCDC157, DDX20, IFI35, ZNF682, SPRY2, CLP1, FAM81A, TMEM220, BARX1, FCHSD1, EIF3B, SLC5A6, ZFP37, LIN52, ZNF48, NFKBID, PABIR2, RAD17, CCDC51, ABHD1, TCF7L1, RNPS1, MIIP, PIGV, BRD8, C1QL1, GPAT4, HOMER2, EPHX1, CAMKK2, SENP3, BSCL2, TESK2, ZNF511, KLHL29, CLPTM1L, SLC4A8, SLC30A9, THAP2, NADK, STRADB, PLA2G12A, H2BC9, ZSCAN31, TOR1A, AGPAT1, OGDHL, ZNF397, TSPAN17, ARMC2, IRAG1, SNTN, ULK3, UBTD2, CSKMT, SIRT5, FASTKD1, USP6NL, CDC25B, MAPKAPK3, MRPL37, IL12A, IKBKE, ZNF562, SPINDOC, FASTKD5, BCAS1, ZBTB2, ARSG, RORC, SMKR1, PRPSAP2, SACK1H, TIMM10B, WBP11, RFXAP, SLC18B1, RMND5B, SAYSD1, ATG5, CTNNAL1, SBK1, ADRA2C, DOLK, ZNF571, UNK, SYNE4, PANK2, BCL2L13, OVOL2, MOCS3, TSN, TMED5, TMTC4, C8orf82, M6PR, PRKCZ, H4C4, RIIAD1, ANKS6, ANKRD40, AHSP, CFAP97, URI1, C7orf25, ENTPD6, CFTR, TCP1, ZNF648, SLC1A5, CPT1C, MED7, JTB, OTUD5, CBX5, EIPR1, NLK, TATDN2, SRARP, CHTF8, MACC1, SSX2IP, GLCE, SYNDIG1, ELP6, ZNF45, TNRC6A, MEST, BMAL1, LCMT2, GABBR1, UFD1, SLX4, GPT2, SLC16A7, SLC25A19, ERGIC1, NEB, CREB1, TPMT, CERS4, PCCB, RECQL5, HDGFL3, GTF3C2, AP1AR, KLHL12, TBCC, TRAF4, ING2, DGLUCY, WSB2, TSGA10, ABCF1, SHMT1, B4GALT2, MAP3K13, VTI1B, MSRA, PIGM, IGFL4, GRIN1, ZNF329, NPIPB11, TMEM186, SBNO1, PPP1R14B, RAB3IP, KCNIP3, HSPH1, CLCN1, FYN, TAF1D, GHRHR, SLC16A10, PGBD1, L3MBTL1, NSMCE3, DTD2, TRMT1, RNF13, ZDHHC6, CCZ1B, SNTG1, RNF141, FBXL13, ATMIN, GATC, ADGRB1, RGMB, THOC6, AQP11, P2RY1, OAZ2, PPRC1, STAMBPL1, ZCCHC18, ARC, DDX31, PCDHA10, TPCN2, CEP78, CYRIB, NFATC2IP, ZNF233, TEX2, KCNT2, GPATCH2L, FBXO30, PGAM5, SPIN1, SALL1, DNM1, ZNF813, ORAI2, INVS, RARRES1, IFT80, MTERF3, GJC1, CDH23, RIPPLY1, ZSWIM3, DNASE1, SIX4, STX1B, WIPF3, FADS2, ZNF532, TMC3, ZNF165, SPRED3, PIANP, EMC1, ARAF, GNB1, ENTR1, NBN, RPAP1, NETO2, RBBP8, RACGAP1, KLHL5, L3MBTL3, TYW1B, SNN, PER3, CELF4, WDPCP, SPATA12, DEGS1, CNOT7, PANK1, CWC22, ZNF830, UTF1, USP46, C17orf58, GRK6, CDCA4, ZNF677, ZKSCAN3, CDR2, RANBP6, IFNLR1, PLPP5, EPS8L1, NUP93, MTRR, SLC37A4, FCER1G, CENPV, RIC8B, GGA3, ATXN1L, WRAP53, TRPM6, TRIM38, CEL, DHX15, BECN1, GPRASP3, FKTN, DYNC2H1, MAPK13, ZDHHC16, TMEM266, BAG5, FBXL6, ZBTB9, SIT1, MARCKSL1, WDR1, BAHD1, PRAG1, DPAGT1, SOCS4, MYEOV, METTL16, CHORDC1, BLOC1S1, KCTD8, FTCDNL1, DR1, MEX3C, SFPQ, YBX3, TFR2, GH2, WTAP, APOF, ARMCX5, MESD, UBE3D, FAM117A, SERPINE2, GPSM2, C8orf48, CKLF, C5orf58, SLC28A2, NDOR1, CYB5R4, KATNAL2, TRIM46, POLD2, PLXNB1, CIB2, ANKFY1, SLC35G2, B4GALT4, LRTOMT, PDIA6, YBX1, KCNK1, MRPS17, DCAF16, SLC13A4, ORC3, MTCL1, TASOR2, PODNL1, CCNP, MAFA, GJB4, RAF1, BZW1, ATOH1, MOSMO, HCN2, PTAR1, FAM222B, TUBB3, UBIAD1, OGFRL1, FAM149B1, GPBP1, PIGBOS1, MRPL53, TREM2, MYOZ3, CA14, ALDH7A1, METTL22, SFXN5, RBM12B, ZFP41, LBP, ADGRA3, AKAP12, MC1R, KPTN, IRX2, ADAMTS8, BMP2K, ARTN, ICE2, DGCR8, SLC22A23, ZNF700, HAUS7, AIDA, ZNF614, MTO1, INIP, OAT, CRB3, RHEB, ZFAND6, CCDC78, SLC61A1, ARF6, HOOK2, ZNF17, SLC15A4, ABCC1, SNPH, PGRMC2, TFE3, GAREM2, SPPL3, ADO, GABRR1, TIMM21, ARIH2, GRIA1, HSPA1L, KIF13A, FANCF, ANO8, CABP7, ZCCHC17, TRIM26, CFAP97D1, DTNB, COX10, KANSL2, ADM, MRPL50, IPO9, AGBL5, ERC2, EID3, INTS14, SLC25A29, KLF8, TAF6, MYCL, LHFPL1, ETV7, CCDC25, RBM15B, MLLT10, MIS12, CPAP, MTMR2, PGAP4, HDAC3, MSANTD2, FBF1, MAD2L1BP, KLHL7, SPDYC, HTATIP2, AP2M1, DPP3, PRSS1, USB1, ZNF775, USF1, TMEM250, PFKFB2, RIPPLY2, RGL3, COPS7B, DNAJC14, CCNJ, ZNF302, TTC31, LIPT2, CD320, PABIR1, GALNT11, ANAPC15, RBM4, RRP12, FBXO45, LNX1, ARHGEF26, PDCL, DBI, PLBD2, CDK2AP1, PCSK6, EPC1, UBE3B, BEND6, USP21, LARP4, SMIM15, PHOSPHO1, NIPA1, LSM14A, ZPR1, TYMS, ZNF778, MYNN, DHX8, CLN8, MAPK9, ACTR3B, SLC25A15, KATNB1, ZSCAN5A, CLC, STX16, ARMC6, KATNBL1, CLMB, RPLP0, PIGF, SIAH1, EI24, ACYP1, ZNF623, TPGS2, SEMG1, FRS2, CHML, BYSL, NIPAL3, SPINT1, ZNF232, FZD3, PHF20, ZSCAN21, TUBB1, EIF4A1, PRDM5, GET3, VMP1, CHRNB1, CYP2A13, BLOC1S3, MAPKAPK5, DPY19L3, CHFR, RIPK1, DNM1L, ZNF394, ZBTB1, STK25, CLEC4G, LRRC14, BRD9, CSTF2T, PIAS2, TRIM2, RNF222, ARHGAP22, GNG3, DTX3, ZDHHC13, RYR1, RAB40A, GSK3A, COPRS, MAPKAP1, RAMP3, ADD2, PCOLCE2, PPP3CB, CAMK2N2, THTPA, HMCES, FNDC10, LINGO1, DOC2B, TMEM138, ABCC2, MAP7D3, POLR3D, SHISA5, LDHD, FAN1, ZNF567, POMGNT2, ZNF16, PAQR9, USP33, DDX59, NSD1, TMEM145, GREB1, RNFT2, TBC1D22B, EPB41L1, ACTR5, RPIA, VPS35L, ZFP3, CLPSL2, TCP11L1, ACAA2, NUP62, SLC8B1, NT5DC2, AGK, RCCD1, DNAAF9, RBPMS2, THOC5, ADPGK, CCDC137, RALGPS1, NOL9, TMEM184C, ADAMTS14, MBD5, OLIG3, PRSS33, RNF41, PXYLP1, ZBED1, KCNK9, RNF19B, PRKDC, IKBKB, TMEM151A, SNRNP35, CSMD1, PCSK2, TEX261, YBX2, NXPE3, DPH3, SLC25A32, MOBP, ERMARD, DNAJC7, CPSF6, KLHL28, TEAD2, GALNT8, PROCA1, AADAT, NUP107, VKORC1L1, R3HDM1, MCMBP, MARK1, SNAI3, ACSL6, CYB5R5, SERAC1, TMEM60, ESYT2, FTSJ1, TSC1, AP4S1, COPS3, RFX5, GORAB, MSC, NTM, PABPC4, TTC17, ZDHHC2, PABPC1L, ZFP62, BOD1L2, HSPA14, SNX11, RPS6KA2, FOXN3, EDEM2, PRELID1, PNMA1, ATPAF2, PSORS1C2, PHF19, SLC30A1, JRKL, CHN1, TMEM221, H2AC13, MSANTD4, RNF26, FAM241B, CEBPG, SLC45A3, DNPEP, RRP9, GLYCTK, USP10, BCL2L10, SPATS2L, LEFTY2, CERS2, ATXN7, RNF130, IQCC, MKNK1, EP400, BOP1, TYW2, PABIR3, FTMT, SOX14, FEZ1, RNASEH1, PKN3, POU6F1, UBE2Q2, SLC25A33, SLC45A1, ZNF789, PCYT1B, FRMPD3, RHOH, JMJD1C, NSD2, PSEN2, RPAP3, PLPP3, PYDC1, YPEL1, KLK11, C6orf120, PET117, PGBD4, LYRM2, TMEFF2, BOD1, STAMBP, PAPLN, TRAF7, GRB7, MTPAP, ZFP64, SNX16, KDM4D, TOMM40L, PPM1D, KIFBP, HLA-F, STT3A, ZKSCAN5, MDGA1, ADCY1, NPIPB5, RILP, SPATA2, TNN, XRCC3, LSR, ZNF416, NAP1L5, RCE1, CCDC61, IGFLR1, ENTPD5, NPAS1, CEP89, TSPAN12, IWS1, CMSS1, SLC25A44, FOXA2, ZNF766, ILF3, PHLDA1, SMIM14, KCNC4, NTN4, TRMT5, GALNT1, ATP6V0A2, ATP6V1C1, SLC12A8, ETNPPL, MMD, TNP1, POLR3E, CAD, ATPAF1, TMEM183A, TP53RK, GFOD2, CDC42BPA, SLC25A39, TAF13, RPL3L, ZNF639, DBT, ACTL10, TYSND1, PYCR1, AARS2, DLG3, GUF1, SLC27A5, NOLC1, RIC3, PGAP6, CERS3, RFTN2, THAP1, NGB, IQCH, THBS3, TMEM68, RPN1, GTF2H1, GNAI2, CDK19, RAB28, GPR161, TMEM230, PATL2, WASF3, ZNF26, ZBTB49, ANKRD16, BCL2

Column: 12864_2019_5550_MOESM7_ESM.xlsx-D0_vs_D15-Unnamed_4
Caption: 0.05, − 1 ≥ logFC ≥1 and ribosome-free and polysome-bound data combined (Additional file **7**)  Polysome-bound and ribosome-free RNA-seq data of D0 vs. D15 comparison (FDR < 0.05). (XLSX 3849 kb)
Genes (986): HEATR1, RESF1, UTP14A, PPA1, SLCO4C1, RBM45, BCCIP, ME2, CTCF, EBNA1BP2, ZNF829, ALG1, CENPQ, JAM2, CHD5, SCML2, ERICH5, ZNF721, PPP1R16B, LRRC40, SPIN4, ATP8A1, IMPDH2, GLRX3, EBPL, GLA, XPO1, PCDHAC2, TNFRSF10A, RBMX, ARID3B, PMS1, ZNF845, DNAH5, LDLRAD3, NPTX1, GLS2, GAS2L3, SYT12, ERFE, RASSF2, ASPHD2, SOWAHD, MMS22L, PTBP3, ARNT2, NUFIP1, SLC29A3, RTN1, ELAVL2, WNK3, MFAP3L, OGFOD1, CNTNAP2, FAM234B, BDH1, EEF1A1, MRPL16, DHCR24, PCSK9, ZMAT4, FAM162B, KIT, NPM1, PARN, KCNJ16, SFMBT1, EIF2S2, PCSK1, HNF4G, SLITRK5, MCM8, NRARP, EIF4E, LBR, CEP20, FRMPD4, DNAJC28, CD2AP, ANKS1B, MIPEP, DIRAS1, ESRP2, IPO11, CAMKMT, ABCE1, CILP2, LIN28B, ADAMTS4, KIF22, DHX58, PADI3, KIF17, DARS2, BATF2, CR1L, WIF1, TRHDE, ANKRD34B, TMPRSS2, PLD5, TMEM170A, CCNG1, KCNH6, MEIOC, SHMT2, GMEB1, CALB1, TFCP2, GARIN5A, CLTCL1, SF3B3, SUDS3, VSIG10L, CDH4, RPL18A, MTMR9, RPL13A, PELI1, PBDC1, TXNDC17, TRIM25, DRAM1, METTL13, SVOPL, BRCA2, DHFR, SLC17A7, PTGES3, SERBP1, LAMP5, SLC15A3, MITD1, MYO5A, SRFBP1, BFSP1, CCL28, HMOX1, GRPEL2, KCNB1, USP28, PLA2G3, PDIA4, SPOCK3, MIOS, CKAP2L, SLIRP, CCDC138, CNTLN, MND1, CDCP1, MSTO1, HSPA4, PALB2, SPA17, WWC2, KCNK10, CD40, C5orf46, PARP1, XKR7, TRMT61B, SYK, CNTN1, DCPS, MCM5, ETS1, SKA2, TRERF1, MAP7D2, TTLL12, TLR2, HSPD1, SAMD12, RIMS4, TXNDC9, SF3A3, GOLPH3L, GGH, AGAP2, RND3, SCN4B, CARHSP1, SYP, LAG3, HVCN1, ADGRE2, BFAR, CLVS2, INO80D, TPP2, IPO4, CD19, TIMM10, NLGN1, CACNA2D2, ZNF534, SLC38A4, SAPCD2, PAPSS1, RECQL4, GRM1, ALKBH8, FICD, SLC44A3, PPAT, MX1, SMARCAD1, LSM12, NCAPG2, RPL9, EVC2, DTX3L, ANKRD28, SLC38A9, PARP9, ZSCAN16, DOLPP1, SLC43A3, PTPRT, HSD17B6, VAV3, MIS18BP1, CLTRN, GCNT4, SLC24A2, TMC5, DLGAP3, RASEF, ZCCHC12, DHX9, TMEM130, PPM1G, PPIA, BTF3L4, LANCL2, RPS17, SV2B, GRIK3, ADSL, ETV1, PARP14, THSD7B, CFAP210, CDKL2, EFCAB11, ZNF782, MASTL, NEK2, ACLY, SYT1, CORO2A, GRIN2B, RPS3, BRI3BP, MET, SNCB, LUZP2, TMEM33, ZNF280B, RPL14, DMXL1, RPL23A, MCCC2, PROKR2, C2CD5, PHF5A, ZNF680, MLEC, TPRKB, ARL6IP1, TBPL1, NRN1, RPS18, SPOUT1, CACNG5, NSMAF, NASP, MYO1F, DLGAP2, ATP6V0A4, NUCKS1, EXOSC8, RGS7, NKX1-2, ZNF836, RPL4, RPP40, TPM4, DOK5, ITGB8, SMC4, ARHGEF35, L1CAM, NUP54, RPL26, NSUN2, RRP1B, ADRA1A, SNRPG, POP1, CNNM2, INHBB, UTP18, SSBP1, SRSF1, TNPO3, EEF1AKMT2, ZNF157, SLC25A26, EIF4E3, PAK3, TCF24, FGFBP3, PCDHA11, SWAP70, SEZ6, LRRC69, CYYR1, PNPT1, RET, NCAN, MYBL1, KIF4B, WWC1, PDCD2, ZNF860, PPIP5K2, ZNF718, ATP12A, ANP32E, DCAF17, TDRD12, SEMA5B, MAST1, EDA, NLRP12, STAC, ADCYAP1R1, DCUN1D5, MX2, MED21, SNRPB, RPS27A, DNAH11, HEPHL1, CEP152, PMM2, XKRX, PSMA4, HDAC1, CD83, TMX1, SRD5A1, CALM2, L3MBTL2, MYCBP, TMSB15B, SH2D2A, ITM2A, LSM3, ZNF660, CACNA2D1, TM6SF1, NAA15, RPL35A, FANCM, NIBAN1, PAWR, CENPM, PCDHGA6, ATG4C, GSTO2, GPLD1, SNUPN, ITGA4, GCSH, PAK5, F11R, FOXI2, MTAP, MUC4, AZIN1, POU2F3, RPE, OCIAD2, CR2, SUMO2, WDR4, TXN, SUPT16H, SLF1, HERC6, COMMD10, ZFP69, GTSE1, ZNF678, ABRAXAS1, TMEM97, GPRIN1, THAP9, TMEM254, MTMR8, MIS18A, SLC6A11, TBCD, NCAPD3, PTPN12, AFG2A, C2orf15, RPS7, NLRC5, PASK, DEK, LACTB2, LPAR4, RPL7A, PROSER1, PRKCQ, XKR5, RPL27, CDK7, C1R, PINX1, ZNF135, PIEZO2, CYP2U1, NMI, MFSD2A, CBX2, CXADR, YWHAH, ARG2, SLC25A21, LSM6, TRIM37, SPP1, GART, FHIP1A, MRPL47, CHST15, PNPLA3, NPM3, CD44, PTMA, RPL39, GNMT, RBL1, CYP4X1, ANKRD27, RAB19, GSTCD, USP54, CCZ1, PNPLA5, PUM3, RSL24D1, GMFB, POLR1E, COQ3, ARFGEF1, ARF3, FBL, CHUK, MIX23, RPS25, SRP19, S100A10, HNRNPD, UCHL3, HMGB1, SYT13, RPL6, TUBB, SLC44A1, BUB3, MBTD1, PSMD14, NUCLEOLIN, SLC25A38, TFCP2L1, STAC2, RIGI, IL18, MLKL, ZNF85, SH3D19, ICMT, DOCK2, NUP160, PRMT8, SP4, GBX2, B9D1, RCL1, UBLCP1, STK38L, RPS11, RAPGEF5, PPIAL4C, CALR, PPP1R1B, APCDD1L, METTL21A, ZNF425, NUP50, RPL38, INPP5D, HSPBAP1, RIMS2, MAK16, PDIA3, PCDH18, DGKA, KLK5, NEK4, SULT4A1, EIF2S3, FAR2, NIFK, CIART, WDR17, SSTR1, HLA-DPA1, RUMY3, MYRIP, C1orf210, ITPRIPL1, NSMCE4A, GMNN, SNRPD3, MCMDC2, DHX33, PDLIM1, ZNF724, ZNF195, SAAL1, RPF2, STEAP1, MAGEA4, POLR3K, TOP6BL, ILF2, MZT1, NR5A2, SUMO1, FAIM, UTP20, GALNT14, TUBA1C, GABBR2, UBE2V2, TP53, RPS3A, SNRPE, ZBTB21, ARHGAP11B, ORC2, RUNDC3B, CAAP1, SLC25A53, RPS24, RCN2, CAPZB, STX6, KIF15, RPL23, SLC35D4, KLHL23, SKIL, STMN1, CBX1, ARSL, WASHC5, PLCH1, NOVA2, C19orf33, NRXN3, KIF24, BEX5, NCAPG, EML4, IRS4, NOPCHAP1, RBP7, WDR43, PCDH15, SLC35B4, OSBPL6, ONECUT2, CSPG5, CNKSR2, UBE2K, CA11, HSPE1, CDC123, CFAP298, FMN1, HLA-DMA, LIPA, GRM2, CLSPN, SGK3, EIF2AK4, MAP3K9, SETSIP, DENND2C, DDAH1, IQGAP2, ADCY8, ZNF600, CLDN11, CCNI2, DNM3, DLGAP1, PDCD10, TCN2, BCKDHB, PRKCB, THOC3, TUBA1B, CPXM2, ZNF765, SOX3, SLC37A1, SNTB1, GUCY2C, SACK1F, NUP43, RPS13, RPS6, CENPP, KCNH8, RBM3, WRN, DPH2, TNK1, PSMA2, RPS29, DDX52, UTP15, CHAF1B, APEX1, ATAD5, MED20, UBE2N, WDFY1, MBP, DOCK11, RAB5A, IL27RA, MTBP, ARHGEF6, ITPR2, UNC119B, AIF1, SLC18A2, MKX, PGBD5, FBXL16, SLC16A2, THBS1, FLT3, STIP1, CEBPZ, HJV, PHF21B, PLS3, RPL12, TMEM268, LRRK1, BNIPL, ARHGEF5, PROCR, GEMIN2, CCT3, PDYN, PHB1, SLC5A5, SPIDR, ANAPC1, C1QL2, GLT8D2, BRINP1, SLC6A15, GEMIN7, QTRT2, CLIC6, TRPC5, ENPP5, BCLAF3, SLITRK4, OCLN, RPS12, KLK10, EEF1B2, SRPK1, RPL32, NAA50, NOS1, C19orf84, MYT1, MAP3K5, RGS10, HS3ST5, SHISA7, TOX3, B3GALT5, ESCO2, KNL1, CA8, IKZF1, PGBD2, PIK3CD, HPS5, ESPL1, RAB8B, DEPTOR, GTF2H3, VSNL1, GPX2, FMNL1, EAF1, RTKN2, CYTL1, HMBS, DHX37, EXOSC3, CBR1, HACD3, EML5, UBXN8, DISP3, TFAM, AIG1, NRROS, NMNAT2, P2RX1, ANO7, RTN3, TSLIG3B, MMP16, SLITRK3, EPHB1, KIAA0930, FAM133B, ANK1, TEX15, RORB, ULK4, RPL11, EXOG, SMN2, ZNF483, POTEJ, LDB2, ZNF462, ZNF66, HNRNPA1L2, DESI2, NTN1, CMKLR1, PDE2A, STON2, ZMYM1, C7orf57, TPM3, KSR2, COL9A1, CBL, COL14A1, DIMT1, SMARCC1, AGMAT, RPA3, ZNF101, SEMA4A, TLDC2, LYSMD2, BRSK2, DBF4B, TGS1, MRPL3, RPUSD4, LPCAT1, RCC1, IFT56, ITGB3BP, USP1, MTMR7, THBS2, USP7, RPL36A, PGRMC1, GK, LHX4, RPL37A, KIF21B, ILDR1, RPL34, PLEKHH2, DCX, EDIL3, HNRNPM, TTPAL, VGF, SYNGR3, SLC8A2, HAUS1, IGSF11, VMA21, C5orf34, LSG1, CCNE2, TGFA, YWHAB, GPR156, NRCAM, PFDN4, CCND1, PARP12, FAM171B, GABRE, EGFL6, DCK, CEP135, ANO4, ABTB3, ACTG1, CUX2, ATL3, SNRPF, CENPI, PROM1, MMP3, PRR11, SYN3, POLR1B, ZC3HC1, ATP11C, BICDL1, TAF5, SPOCK1, ZNF107, PKLR, IL15RA, CDYL, ST8SIA5, NSL1, CCT6A, KCNJ6, SYNPR, SHANK2, EML1, CDCA2, MYO3A, NUP37, RPL27A, PSMG1, STYX, ZNF669, MCF2, XPO5, CRYM, MRO, PNO1, SGO2, CHRNB2, IGFBPL1, RPS15A, SLC39A14, HRH3, FXYD5, CD55, ADM2, GTF3C4, DPEP3, PSMD11, SYT2, TDRD5, DHRS2, RPL22L1, SASS6, MT1G, PPIH, RPS10, TMEM35A, SPRED1, CNTN2, EME1, LAS1L, NOCT, PDE5A, SLC38A1, MED14, PPIL1, MAD2L1, MYO3B, CHGB, LFNG, EIF1AX, CFAP92, ULBP1, HYOU1, MRPL45, PLS1, SLC16A1, GAR1, HAUS6, NEFH, PI15, MRPL19, TRUB1, ODAD2, TRIM14, RCBTB1, ACVR1C, MNS1, TAFA5, YARS2, MRE11, IPMK, C16orf54, CD9, PCBP3, ST6GAL2, SET, TNFRSF11A, SCN9A, ACBD7, DMC1, CYP2B6, CABP1, ARSJ, ZNF100, PLA2G7, ROR1, CARD11, ZNF738, RPS20, PDCL3, GPR50, LRRC9, DPH6, PAIP2B, RAD18, CA10, CNFN, ZNF850, OPTC, SPATA13, AURKC, LYRM4, GCLM, MAN2A1, RTN4IP1, UNC13B, ZNF578, FNBP1L, IL20RB, C12orf43, GCH1, CCDC152, DEPDC4, AR, MAGEB17, ATRIP, NEMP1, BORA, ELAVL4, CAMK4, MARVELD2, PDCD2L, EIF2S3B, ZNF280C, PIPOX, AP1S2, CBS, DPPA5, ACOXL, SEC11A, PLCB3, DCHS2, LRP11, ZNF552, ANKRD13B
